Paper: PMC10028949
Gene lists read by software from the paper's tables and supplementary files (Rummagene). Names were converted to human gene symbols, whatever the organism studied; row order is not kept.

Column: media-2.xlsx-top_10_uncharacterized_proteins-Gene_name
Caption: we asked the algorithm to rank intracellular proteins based on their “color” (Fig. 3B, **Table S2**)
Genes (17): C20orf96, C19orf53, C3orf49, C9orf85, SPATA31H1, C18orf32, HDIP1, REDIC1, C4orf54, C3orf85, C11orf98, C10orf67, C4orf50, C19orf47, C5orf63, C18orf21, C16orf96

Column: media-1.xlsx-solubility-Gene_names
Caption: spectrometry, we dissected what this competition looks like at the level of individual proteins (**Table S1**)
Genes (1473): ADH5, ALDOA, GALK1, RPS4X, NAPA, PLS3, DYNC1I2, LRPAP1, NSF, RBM22, ARHGDIA, EZR, ISG15, HSPB1, NUP93, LGALS3, UGP2, PSMA5, CIAPIN1, NUTF2, GTF3C5, UFM1, PGK1, DCTN2, RPL18, ALYREF, STAT3, HNRNPH1, PFAS, FUBP1, BAZ2B, MCM4, DNPEP, SRSF7, HNRNPA2B1, PSMB7, HNRNPA0, PPWD1, ACTR2, TJP1, RCC2, EIF4A2, ARF5, UCHL3, KIF5B, GRHPR, TIPRL, EIF3G, ANLN, CLIC1, LMNB2, CAMK2D, MACROH2A1, RPN1, RPL34, DCPS, AHCY, RAN, SRP54, ADIRF, SSRP1, PPFIBP1, BZW1, CCDC186, NGDN, DNAJA1, PITPNB, IFT25, PA2G4, YBX1, CAPZA2, STMN2, C12orf57, GBE1, LUC7L2, GSTP1, VAT1, HNRNPH2, SUMO2, MYL6, CZIB, PMM2, TALDO1, CCT2, MAPKBP1, ADK, PSMD11, PREP, PPM1A, CSDE1, SRSF6, HMGB3, YWHAZ, PFKP, EEF2, SRP68, HIF1AN, SRP9, PARK7, SF1, TXNDC12, PRPS1, SERPINB6, FABP5, GPS1, ATP5PB, RTCB, PSMB3, PTMS, IDH3A, ESYT1, RPS14, PGM1, PAPSS2, GDI2, MCM5, RPS3, RPL10, RPS23, NAGK, RPL17, UGDH, EEF1B2, PGAM1, S100A6, CTPS1, HDGF, PLOD3, MSH6, ALDH16A1, RPL7, NANS, HSBP1, ACAA2, PLEC, PTMA, SMCHD1, PFKM, EIF2B1, HNRNPUL2, DHFR, POLDIP3, ILK, PRPSAP2, MBNL1, PRSS3, MOV10, TWF2, TUFM, ARPC2, AIMP2, DPY30, CDK1, GID8, PRKAR1A, MAGEC1, HYOU1, PPA1, LSM5, SF3B2, IPO5, CRIP2, SERPINH1, LSM14B, SNRPD1, PHPT1, BTF3L4, BTF3, DFFA, RRM2, FEN1, LAMTOR3, LMNA, METTL26, CPSF6, CNOT12, CSTF2, P3H1, ANXA6, PDLIM5, RPL5, NME1, STAT1, RBM8A, SF3A3, LMNB1, RTF2, UBA5, NUP133, TRIM25, TBCA, YWHAB, PDIA4, CYCS, NR2C2AP, PPIA, TSLIG3B, HDAC1, ANXA7, SF3A2, AARS1, COX17, FBL, HMBS, EIF2S2, PRDX5, EEF1G, GFUS, PNN, CIAO2B, CCAR2, VTA1, MLEC, CSTB, NPM1, POLR2E, TFG, OTUB1, THRAP3, CELF1, CMPK1, CFL1, FARSB, COPS3, ADD3, CKAP4, EEF1A2, CKB, UQCRC2, SBDS, PYCR1, CKS1B, PSAP, DPP3, RPL21, LGALS1, PRRC2C, DDAH1, ADISSP, HAT1, DDX5, CKAP5, RRP9, CBX3, PGM3, RAP1GDS1, ERLIN2, CPA4, PYGL, DHRS2, RANGAP1, EIF4G2, PURB, SRSF1, COTL1, DDX1, SRI, COL16A1, DNAJA2, TWF1, U2AF2, CTSD, GON7, MAP4, SNRPC, PSMC3, KRT1, VAPB, SMN1, SF3B1, ARFGAP1, HNRNPAB, POLR2H, EIF3I, THY1, CHORDC1, ATP2A2, RPS27, PPP1CC, PTGES3, S100A10, PSPC1, VASP, ASS1, CCNT1, ISOC1, ETHE1, VCL, CAVIN1, CS, SRSF2, EIF3B, RNPEP, TIGAR, PSMA3, ADNP, FKBP10, CALR, RPS13, MEMO1, DDX6, SRRM2, SNX6, PACSIN2, SNRPE, PPP1CB, GNL1, SLC25A11, GYG1, PFN1, RCN2, COPZ1, MYDGF, RPLP1, PTBP1, THBS1, TARDBP, GSR, PCNA, PDIA6, NUDCD1, CRYZ, PFDN4, PPM1G, TPP1, HDLBP, RPL18A, CLU, CNN3, YARS1, HNRNPUL1, G6PD, PLPPR1, COX6A1, EPRS1, SRM, SPCS2, RPS9, CWF19L1, CEP85, CNPY2, SRSF5, ATOX1, TMX1, DHX29, NCAPH, PEPD, FLNC, TRIP6, EDC4, SART3, ATP5F1A, CPPED1, SNW1, CCT4, SFPQ, HSP90AB1, APOBEC3C, PPT1, SNX1, UBE2K, TJP2, EIF4H, NHERF1, RPL35, PTPN2, RBBP7, EEF1E1, ARHGAP1, LEMD2, GART, SH3BGRL3, DCD, TKFC, CRYAB, PAIP1, MED11, RTN4, CAT, SGTA, GOT1, ATP5F1C, DHX15, CIRBP, VPS29, ATG3, MTAP, POLD1, ZNF428, DYNLL2, TMED9, KRT16, LPP, GRN, KRT17, SSB, MCFD2, PDXK, PDIA3, PTPN11, FDXR, ACTN4, CCNH, SNRNP40, ISY1, RARS1, HSPA4, BLMH, BIN1, ACAT1, NOP2, RANBP2, LDHA, HNRNPC, TRMT61A, COPS6, COL4A1, NNMT, SIN3A, API5, DNAJC7, MDH2, ACO1, ERH, LARP1, MTA2, RAB14, EIF3F, SRSF3, DIABLO, PCBP1, PKM, ATIC, FXR1, UROD, UBE2C, LMAN2, HNRNPM, EIF4E, DDX17, NPM3, UQCRC1, PDCD5, PLAA, TK1, CEBPZ, BPNT2, PAPSS1, DYNC1I1, VARS1, DTYMK, EMD, DDX27, TMPO, RAB1A, EIF4B, PSMC4, CSTF3, ACTB, PCNX2, PAFAH1B2, TMED2, TTN, NUDT21, UGGT1, SEH1L, USO1, PRPF19, TFRC, XRN2, YBX3, UAP1, WDR1, ZC3H18, PIP4K2C, EMC7, PPP4R2, DDX39A, CSE1L, PYGB, ABCF1, PSMD10, HSPH1, CYB5R3, CCDC124, GLOD4, SPATS2L, ELAVL1, CAPZA1, HSPA8, ZW10, NUCLEOLIN, RPAP3, CTSZ, NUDC, BZW2, PUS7, NOP56, NIT2, HSD17B10, LRRCC1, EXOSC2, UBE2I, RPS21, STRAP, LRRC47, MDH1, SNRPD2, TTC9C, SF3B5, HMGA1, TUBGCP2, TTLL11, PCBD1, RDX, NUF2, SCPEP1, ENSA, CPNE3, PCMT1, VTI1B, IQGAP1, NUDCD2, SUPT16H, G3BP1, RBM12, RPL31, SPTBN1, DPH5, DAP, NUCKS1, HNRNPD, RACK1, TNPO1, RBP1, CALD1, RECQL, SMS, HDDC2, LMCD1, PSMD5, DDOST, APEX1, EIF3J, TIMP1, RPL10A, IPO9, ANP32A, S100A11, DDX21, ILKAP, SNRPB2, CTSC, APEH, SRP72, HNRNPF, ATP6V1D, RPL28, ACOT7, HPRT1, LARS1, ACACA, ACTN1, TUBB4A, FHL1, COPS4, RPS28, RBM42, DNAJC2, PFDN5, TMSB10, PFKL, PFN2, HNRNPL, SON, CDC37, NONO, ACLY, FAH, CNBP, PSMB5, RPS3A, EIF3E, FASN, RPL32, STPG2, SPAG9, REXO2, PSMD6, PSMA2, DDX18, CD2BP2, PSME2, CCT3, RPL3, MYH9, RRBP1, CCDC25, SKIC8, PSMA1, GSN, ARPC4, KPNA3, CRABP2, YWHAH, PPM1F, TUBB6, MATR3, STUB1, NDRG1, PSMD1, SERPINB1, CPSF3, HMGB2, PALLD, CHMP4B, DYNC1H1, FHL3, H1-2, SF3B4, TRA2A, POR, EDF1, PRKCSH, RPSA, COLGALT1, MAN2B1, PPAT, ETF1, TMA7, PPIF, DPYSL2, NARS1, DLD, RAE1, PLOD1, AQR, EIF3L, TBL3, HSP90AA1, NASP, DUT, PSMB1, CAPRIN1, EHD1, TPT1, VDAC2, CNN2, RRM1, PLIN3, HCFC1, RIOX1, OXSR1, SERBP1, CHMP2B, SYNCRIP, ACTG1, IARS1, ATP6V1B2, BUB3, NCBP1, FUBP3, COX4I1, SEC61G, PHAX, TPD52L2, NME7, XRCC6, H3-3A, ADSL, RNMT, UBA1, P4HA1, NLE1, RPS18, NAP1L1, TRIP13, UPF1, VPS4B, TATDN1, RPS11, MAPRE1, SRSF10, CCDC9B, PSMD4, TBCB, AASDHPPT, PGRMC1, ELOC, BRK1, PRPF38A, CUL4A, IDH1, EDC3, FLNB, MTHFD1L, ZNF326, PRKDC, ENO1, TOMM34, DTD1, RPL22L1, ILF3, HNRNPH3, KRT80, SWAP70, FSCN1, RSL1D1, REEP5, ANXA11, BAG2, SQSTM1, NOP58, AK1, GALE, EMG1, CRK, ITGA3, AIMP1, PAFAH1B1, PPIL3, NPLOC4, EIF3K, YWHAG, RPS2, WDR18, ATP6V1E1, CSNK2A2, RPL11, DENR, DDX50, ACAT2, TRA2B, NUP43, KPNB1, MVP, SEC13, ADSS2, AKR1A1, HNRNPA3, PSMC6, RPS8, SNRNP70, VPS25, ADO, POLR2G, IRGQ, AHSA1, ANXA1, PEA15, UBE2T, GLRX3, TUBB, NACA, CAP2, PBK, DDX23, RPL22, GGCT, PABPN1, PUF60, RPL29, MAT2B, ASMTL, ABHD14B, BLVRA, RPL23, ECI1, LIMA1, M6PR, GPHN, SMARCC1, ETFB, RPL15, NTMT1, ACP1, PLP2, MARCKSL1, USP7, TGFB1I1, PDCD7, SNX5, DNAJB11, PSMD3, SOD1, HEXIM1, RPS7, HSPA1L, CDK6, RPL14, RPL27, RPL27A, RAD23B, SEC24C, EXOSC4, PPIL1, SDHA, EEF1D, HNRNPR, HGS, RPS17, ANXA5, ACSL3, VBP1, PFDN1, IL18, SNX3, HSPA9, PEBP1, TP53I3, CARS1, DDAH2, METTL3, HP1BP3, PDLIM4, TCP1, TSLIG3A, RPS27L, CSRP1, NPC2, LIG1, RAB8A, PDLIM7, LRRFIP1, RALY, DYNC1LI1, ETFA, MAPK1IP1L, DARS1, MTHFD1, RCN1, KRT19, EIF2A, NMT1, SH3BGRL, TCERG1, CRMP1, PDCD6IP, PPP4C, DIAPH1, RBM39, CAPZB, PHGDH, UBXN1, UBE2L3, ATXN10, PFDN2, KATNAL2, EIF3M, PNPO, CFL2, NUDT5, VDAC1, BOP1, TCEA1, PELP1, PTPN1, TPM2, RPL37A, STAMBP, IPO7, BAX, TIA1, H1-0, RPL6, TSN, EIF4A1, TXLNA, RPS15A, COPB2, ACTR3, CDV3, FTSJ3, KTN1, QKI, CNDP2, RPL13, CCDC22, EIF5, H2AC21, AGPS, DBNL, CNPY3, FAM114A1, PCLAF, HMGCS1, NAXE, BANF1, PSMC5, PAICS, NOP53, SUMO1, MYG1, PLCG1, PSMA6, BID, SNX2, ADA, IGF2R, TRMT112, SRSF9, ANAPC7, PGM2, RHOA, NAGA, RPE, FKBP3, FARSA, TAGLN2, MSN, HDGFL2, MANF, GSTZ1, SUCLG1, PPP2R2A, CUEDC2, PSMD7, FAU, MAGED2, ALDH7A1, COPG1, RPL35A, AGL, EML4, PIN4, ASNS, EIF2S1, NCAPD2, SUGT1, YTHDF2, RPS6, LSM4, USP5, WDR12, NSFL1C, TTLL12, IPO4, MPST, RPL8, MT1E, METAP2, PPIB, RNH1, ROCK2, MIF, HNRNPU, PSMB2, GSPT1, SF3A1, MAPK1, PLRG1, TMED10, CSTF1, USP10, PPP3CA, PYGM, CORO1B, SNRPA1, PPP2R1A, GSS, BAG3, RBX1, PSMC2, RPS19, COL6A1, DUSP3, FUS, GPI, PAFAH1B3, FIS1, BCAP31, PRPF8, NQO1, BAG6, TXNL1, LYPLA2, RPLP2, GGH, RHOC, PSMD8, SNRPA, STMN1, COASY, RPS25, SHMT1, NAP1L4, THUMPD1, DYNC1LI2, ABCE1, PRIM2, DDX42, PSMD14, CACYBP, XPNPEP1, CHLSN, COPS7A, PSMC1, LRPPRC, LTA4H, PCDHB8, HADHB, NAA15, CLTA, POLR1C, NUP160, CCT6A, TPM1, EIF3D, CCT8, RUVBL2, PHB2, COPA, RPL4, TXN, EIF4A3, CORO1C, FLNA, PSMD13, KCMF1, CHD4, RBM14, IMMT, RPL19, SRPRB, ALDH18A1, CAP1, HINT1, SNX12, GLB1, CTTN, VCP, CALU, H4C1, MRTO4, DBI, IGF2BP2, ESD, EIF3H, CAST, PGLS, SUMF2, HIBADH, GMPPB, CLIC4, TUBAL3, PTRHD1, PLEKHG1, EIF4G1, RPS5, CAND1, SRRT, RPL7A, GSTO1, PRPSAP1, TPR, JPT1, CYRIB, SMC3, UBR5, YWHAE, ANP32E, RAB1B, PHF5A, AK2, PYCR3, BRCC3, DSTN, RPL13A, DCTD, TNS3, PDAP1, VAPA, PTGR1, SUPT6H, ITGB1, AHNAK, SLTM, MYH10, PRDX1, LUC7L, FHL2, SUPT5H, ARPC5, FH, SPTAN1, TUBA1C, MAT2A, TUBB2B, EIF2B4, TSPYL5, PPP1CA, RPA1, NEDD8, RPS29, PLIN2, CLTC, SNRNP200, HARS1, NES, AHNAK2, ADAR, SFN, TAGLN, PRDX4, HNRNPK, CTBP1, LRRC59, TXNDC5, NUP88, POLR2I, MCM6, HSD17B4, GNS, RPRD1B, LSM8, UMPS, MSH2, KRT18, ATP6V1F, KPNA2, WDR82, NDRG2, BCAS2, PPP5C, QTRT1, NAE1, ATP5F1B, TMSB4X, ANXA4, KRT5, TLN1, SF3B6, CPNE1, CANX, DCTN1, TXNRD1, PPP1R8, LAP3, USP9X, UPP1, RPS20, GTF2F2, RPS12, RANBP3, COPS5, LAMP1, MCTS1, FDPS, PPME1, GEMIN6, HSP90B1, SH3GLB1, ATXN2L, UBA3, UBR4, POLR2A, TPM4, SOD2, PRDX2, CCT7, CHMP5, DNAJC9, DPYSL3, ZYX, ANKRD28, GDI1, NAA10, BOLA2, FLII, MAP1B, COPB1, DNMT1, EWSR1, SRP14, RTN3, PSMB8, KHDRBS1, PSMD12, ADRM1, SNRPF, RBM3, NAMPT, IST1, PNP, PSAT1, RPL36, SKP1, KPNA4, MCM2, CLNS1A, RPL23A, PRCP, UBA6, ARL3, PRPF6, LSM2, PEX19, VIM, MAP7D1, CHTOP, GAA, H1-10, CEP43, ARPC3, TBCE, NUBP2, CAPNS1, RBM25, STIP1, H1-1, ILF2, VPS26A, VPS4A, CAD, NT5C, RPN2, TPI1, SAE1, SCAMP3, RPL24, TPD52, PLPBP, GLO1, PSME1, CCDC6, NUMA1, IMPA1, PSPH, MCM7, SMARCE1, APRT, UBAP2L, AFG2A, UBE2M, YWHAQ, UBQLN2, ERP29, PGD, ZNF207, UBL4A, TKT, PPID, DDX46, UBE2Z, ACIN1, YKT6, S100A13, BPNT1, CDC42, XRCC5, AKAP8, ENO2, FAM50A, PRMT5, DDX39B, CTSB, PLOD2, OLA1, TUBB3, HEBP2, NSUN2, GCA, HSPD1, U2AF1, RCL1, PARP1, TPM3, PPIH, RPS24, UBE2V1, BCLAF1, SDF4, RAD17, MYH14, IMPDH2, SNRPD3, POLR2C, HADHA, OGFR, PABPC4, G3BP2, RTRAF, H3C15, TXNDC17, SND1, RPL9, POLR2B, EIF3A, TGM2, ARF4, KRT8, SHMT2, STAU1, PSME3, SMYD5, FTO, CALB2, TMEM43, FKBP4, GET4, COMMD9, MTPN, KRT14, MTREX, ATP6V1A, PSMD2, PRDX6, AKR1B1, ENAH, OGT, SLC3A2, GCN1, HSPA5, DKC1, TCOF1, KRT75, SF3B3, AKAP12, SMC4, GMPS, KRT9, SARNP, PSMD9, CTCF, RPS16, NDC80, BCCIP, RBBP4, IFI30, PCNP, EIF5B, CPOX, BLVRB, PES1, ACO2, CROCC, AIP, DEK, CMBL, MCRIP1, ATP5IF1, NUP62, LMAN1, HSPE1, HDAC2, PRKRA, GLRX, UBA2, CAPN2, KRT6C, KHSRP, USP14, PDCD6, SNU13, SEC23A, LASP1, NT5DC1, COPE, DNM1L, HNRNPDL, ELOB, DYNLT1, CUTA, XPO1, EFTUD2, QDPR, VPS35, PPP1R14B, AKR7A2, U2SURP, SEC22B, SEPHS1, SPARC, TSNAX, TUBB8, ARPC1B, TUBB2A, UFD1, FKBP1A, NAPG, TRMT6, RPL12, EIF2AK2, GSPT2, TARS1, SMARCC2, MAP2K3, DDX47, ECPAS, CARHSP1, ATL3, CCT5, TYMS, PSMB6, MCM3, RANBP1, CCDC50, GNB1, HUWE1, GANAB, PRKAR2B, MESD, GSDMD, PRPF4, PHB1, KRT2, ERO1A, NAA50, PWP1, EXOC3, SMC2, P4HB, CRKL, METAP1, CHMP1A, SSBP1, ECHS1, MRPL43, ANXA3, CTNNBL1, ANP32B, PRDX3, PSMA4, DNAJC8, SMC1A, SCRN1, APMAP, GOT2, KARS1, DNAJB1, SUB1, GFPT1, RUVBL1, GNPNAT1, RPS15, TUBA1A, RAB3GAP2, RPL30, WDR77, DHX9, GAPDH, PPA2, CSNK2B, DDB1, ARL6IP1, RDH11, CAPG, ERP44, EIF6, ARCN1, PCBP2, ACTL6A, ALDH9A1, PSMA7, DRG1, DBN1, PFDN6, GRB2, TUBB4B, LDHB, ARPIN, PRMT1, TBCD, PSMB4, KRT10, TRIM28, HIKESHI, RCC1, ITPA, SEC31A, CSRP2, LARP7, SSR4
